Paper: PMC7295968
Source: Rummagene, which extracts columns of genes from supplementary tables. Genes are given as human symbols even where the study used another organism, and not in the table's order.

Column: 41598_2020_66533_MOESM4_ESM.xlsx-Sheet1-readout_name
Caption: Supplementary Information4
Genes (86): ANK2, ARHGEF2, ASPM, AURKB, BIRC5, CARMIL1, CBLB, CCN1, CCNA2, CCNB1, CCNB2, CCNF, CDC20, CDC25A, CDCA3, CDCA8, CDK1, CDKN3, CENPA, CENPU, CHN1, CSNK1E, CTNNAL1, DEPDC1, DTL, DUSP4, DUSP5, DUSP6, EGR1, EGR3, ELAPOR1, EPB41L2, EXO1, EZH2, FAH, FOSL1, GLRX, GREB1, H2AC6, HERC6, HMGA2, ID2, IER3, ISG20, KIF11, KIF14, KIF20A, KIF2C, KIF4A, LIF, LRP8, MAD2L1, MAT2A, MCM2, MDK, MELK, MYBL2, MYC, NCAPG2, NET1, NUSAP1, OIP5, PCNA, PGR, PHLDA1, PLK1, PMAIP1, POLI, PRR15L, PTGS2, RACGAP1, RFWD3, RGS2, RRM2, SMC4, SPAG5, STMN1, TACC3, TOP2A, TPX2, TSC22D3, TTK, UBE2C, VAV3, ZFP36, ZWINT
